Source: Rummagene, which extracts columns of genes from supplementary tables. Genes are given as human symbols even where the study used another organism, and not in the table's order.

Genes (134): ABCA1, ADGRF4, AGRN, AKAP11, ANPEP, AP3S2, ASPRV1, ATP2B1, ATP6V1B2, CABLES1, CARMIL1, CATSPERT, CCDC136, CCDC157, CDC37, CEP78, CLK3, CMPK1, CNN2, COX6A1, CREB3, DDX60L, DNAH1, DNAH11, DNAJA3, DSG4, DXO, DYRK1A, E4F1, EIF5B, ELL2, EML6, EMSY, ESR2, FCRL5, GALNTL5, GCDH, GCNT1, GDF2, GOLT1B, GPC2, H1-0, HAUS8, HDAC7, HIBCH, HMMR, ICE1, ITM2B, KHSRP, KIF20B, KIF23, KMT2A, LAMB3, LIPG, LPA, LRP2, LRRC15, LSG1, MARCKS, MAT2A, MCRIP1, MGAT2, MIPEP, MROH6, MRPL10, MRPL2, MRPL44, MRPS25, NDE1, NDUFV2, NF2, NFKB1, NKAP, NLN, NOL8, NOMO2, NUP93, OSBPL2, PALLD, PALMD, PARD3, PDHA1, PEAR1, PKD2, PKP3, POLR3C, POLR3F, POLR3H, PPIE, PRPF31, PSAP, PSMB6, RANGAP1, REC8, RFC2, RRAS2, RUFY1, SAMD9, SAP18, SCEL, SELENBP1, SEPTIN11, SGSM2, SIX4, SLAIN2, SOX5, SP110, SPOCK1, SRSF9, STAU1, STOML2, SUCO, TBC1D8, TBL2, THEMIS2, TMEM63B, TMEM68, TMX1, TRA2B, TRIM26, TRPM3, TUBGCP2, TXNRD1, UBE2Q2, UTP3, VIRMA, VPS72, WDFY4, WDR26, WDR37, WDR45, WDTC1, YIF1A, YPEL5
Column: cir-144-1629-s004.xlsx-Endothel_PALMD_interactome-Unnamed_1

Genes (181): ABCA4, ACKR3, ACP5, ACSM3, ADA, ADAMTS1, ADAMTS18, ADIRF, ADTRP, AFAP1L2, AK5, AKAP12, AMIGO2, ANGPT1, ANKRD44, APOE, ARHGEF16, ATXN1, B9D1, BANK1, BCL2, C2CD4A, CA13, CBLN2, CCIN, CD101, CDC42BPG, CFAP263, CHIC1, CHRNA1, CHST1, CITED4, CLDN11, CLMP, CLU, CMPK2, CMTM6, CNN1, COL12A1, COL25A1, CPA4, CPM, CSF2, CSF3, CSKMT, CSPG4, CXCL12, CXCR4, CYBRD1, DAPK2, DENND1B, DIRAS3, DLL4, DOK5, ECM1, EFCAB14, EFNB2, ELMOD1, ESM1, EXOC3L1, F2RL1, F2RL2, FAM167B, FAXC, FBLN1, FBXO32, FLT1, GABBR2, GBP1, GDF3, GDF6, GIPC3, GJA4, GNS, GPNMB, GPRIN3, GRIK4, HCFC1R1, HEY1, HFE, HOXA1, HTR2B, HTRA3, IGIP, IL6R, INPP4B, INSR, IQCN, IRF6, KCNE3, KCNF1, KCNN2, KHK, KIF26A, KLF2, KLHL24, KLK6, KRT19, KYNU, LCP1, LCP2, LPP, LRRC8E, LZTS3, MAFB, MAGI2, MAN1C1, MATN2, MATN3, MELTF, MEST, MGARP, MT1E, MYOZ2, MYRIP, NCKAP5, NDRG4, NHLRC3, NHS, NKX3-1, NLRC3, NRG1, NTNG1, NUDT4B, OCIAD2, PALMD, PCDH17, PDE1C, PDZD2, PGM2L1, PIKFYVE, PKHD1L1, PLAC9, PLAT, PLEK2, PLVAP, PPM1H, PRDM1, RASD1, RASGRF2, RECK, RGS9, RNASE10, RND1, RUNDC3B, SELP, SEMA3A, SEMA3G, SEMA7A, SERPINB2, SERPIND1, SHISAL1, SHTN1, SKP2, SLC26A2, SLC40A1, SLC45A4, SLC46A3, SLC7A8, SLCO4A1, SPTA1, SULF1, SULT1B1, SULT1E1, SYBU, SYT9, TAF7L, TCIM, TENT5B, TGFBR1, TMEM158, TMOD1, TPPP3, TSPAN2, UHMK1, UNC5B, VAT1L, VIT, ZNF219, ZNF365, ZNF804A
Column: cir-144-1629-s002.xlsx-DEGs_Static-Unnamed_0

Genes (240): ACADM, ACER2, ACKR3, ADAMTS1, ADAMTS15, ADAMTS18, ADAMTS5, ADAMTSL2, ADIRF, AK5, AKR1B10, ALDH3A1, ANKRD35, APOD, AQP5, ARHGAP45, ARID5B, ARRDC4, BCL2, BCL2L11, BTK, C6orf132, CA13, CA4, CAND2, CBLN2, CD14, CDH23, CDH6, CDHR3, CEBPD, CFAP119, CHGB, CHIC1, CHRNA1, CLDN11, CLSTN2, CMTM6, CNTNAP1, COL21A1, COL25A1, COL6A2, CPXM1, CPXM2, CRMP1, CROT, CXCL1, CXCL8, CXCR4, CYBRD1, DAPK2, DDI2, DENND1B, DENND6A, DIAPH2, DNASE1L3, DUSP10, EBF1, ENKUR, ESM1, EXOC3L1, F2RL1, F2RL3, FAM167B, FAXC, FBXO32, FERMT1, FHOD3, FMOD, FOXN2, G0S2, GABBR2, GAL, GALNT13, GALNT15, GALNT4, GDF3, GIPC3, GLIS3, GNS, GPNMB, GPRIN3, GRIK4, H2BC21, HAS3, HDAC9, HOXA1, HOXD3, HR, HS6ST2, HSD17B2, HSPA2, HVCN1, IGFBP5, IGIP, IL10RB, IL11, IL16, IL17RD, IL33, IL6, IL6R, INHBB, INPP5B, ITGA9, KCNMB1, KCNN2, KIF1A, KIT, KLHL24, KLHL28, KYNU, LAMP3, LAYN, LCP1, LDLRAD4, LMBR1, LPAR5, LPP, LPXN, LRCH2, LRFN1, LRRC36, LRRC8B, MAFB, MAN1C1, MASP1, MATN3, MOBP, MT1E, MT1X, MYOZ2, MYRIP, N4BP3, NCALD, NEB, NHLRC3, NHS, NLRC3, NOG, NOTCH3, NPPC, NR4A3, NRCAM, NRG1, NRK, NTN1, NUAK2, OGFRL1, PALMD, PCDH7, PCDHB12, PCSK1, PDE1C, PDGFB, PGF, PGM2L1, PIKFYVE, PLAC9, PLCD4, PLEK2, PLEKHB1, PNPLA3, POSTN, POU2F2, PPFIBP2, PPIP5K2, PRODH, PRPF40B, PTAFR, PTX3, PURA, QSOX2, RAB11FIP1, RAP1GAP2, RASD1, RCAN2, RECK, RNASE1, RRAGD, RTN4RL1, SAMD8, SCG3, SDC1, SELL, SELP, SEMA3A, SEMA3D, SEMA7A, SERPINB2, SFRP5, SHISA2, SHISAL1, SHTN1, SIX4, SLAIN1, SLC16A14, SLC26A2, SLC40A1, SLCO2B1, SNTA1, SNTB1, SOWAHC, SPOCK2, SPTA1, SPTBN5, ST8SIA2, STK26, SULF1, SULT1C4, SULT1E1, SYCE1L, SYT1, SYT17, SYT7, TACSTD2, TENM4, TENT5C, TFAP2A, TGFB3, TGFBI, TGFBR1, TGFBR3, THAP5, TIMCC, TLL1, TMEM100, TMEM216, TMEM229B, TOM1L1, TPBGL, TRIM23, TRPS1, TXLNB, UHMK1, VAT1L, VTN, YOD1, ZNF219, ZNF365
Column: cir-144-1629-s002.xlsx-DEGs_Flow-Unnamed_0

Genes (1007): AAMDC, ABCA4, ABCD3, ABCG5, ABI2, ACAA2, ACKR4, ACP5, ACSF3, ACSL4, ACSS2, ACTN1, ACTRT1, ADAM12, ADAM19, ADAMTS13, ADAMTS14, ADAMTS17, ADAMTS2, ADAMTS3, ADAMTS4, ADIRF, ADRB1, AFF2, AFF4, AFM, AGAP1, AGO1, AIFM2, AK4, AKAP19, AKIRIN1, AKR1B1, ALDH1A2, ALDH7A1, ALDOC, AMER1, AMZ1, ANGPTL4, ANKDD1A, ANKFN1, ANKLE2, ANKRD1, ANKRD10, ANKRD13B, ANOS1, ANTKMT, ANXA5, AP3S1, APOA1, APOBEC3B, APOBR, APOC3, APOH, APOL2, APOL6, ARHGAP11B, ARID1B, ARL6IP4, ARL8B, ARMC9, ARMS2, ARRB1, ART5, ASB1, ASCL1, ASIC1, ASNS, ASPA, ASPN, ATP4B, ATP5PO, ATP7B, ATP8A1, AUTS2, AVIL, AVP, B3GALT1, BCAR3, BDH1, BEND6, BEX4, BFSP1, BICC1, BICD1, BLOC1S1, BLTP3B, BLVRB, BMP10, BMPR1A, BSX, BTBD19, BTF3, BTN3A1, BTN3A2, BTN3A3, C10orf53, C11orf97, C12orf43, C17orf67, C19orf73, C1QB, C1QTNF6, C1orf52, C20orf204, C3orf52, C6orf120, C7, C8orf33, CA3, CACNA1D, CALML5, CALU, CAMKMT, CARHSP1, CAT, CATSPERQ, CBLN2, CCDC178, CCDC185, CCDC69, CCDC80, CCDC85C, CCL13, CCN4, CCNF, CCNI2, CCNT1, CCPG1, CCZ1, CCZ1B, CD163L1, CD177, CD200R1L, CD276, CD300C, CD38, CD40, CDC6, CDH15, CDIN1, CDK18, CDK19, CENPU, CETN3, CFAP68, CFAP99, CFC1B, CFD, CHRD, CHRFAM7A, CHRM3, CHRNA7, CHST10, CHST6, CHSY3, CIMAP1C, CKAP2, CLEC18A, CLEC7A, CLIC5, CLIP1, CLXN, CLYBL, CMC1, CMTM6, CNMD, CNN3, CNST, CNTN5, CNTNAP1, COG4, COL12A1, COL15A1, COL16A1, COL1A1, COL1A2, COL2A1, COL3A1, COL4A1, COL5A1, COL5A2, COL6A3, COL6A6, COLQ, COMMD9, COPS5, COPS6, CORO1C, COX6A2, COX7B2, CPEB2, CPT1C, CRISPLD1, CRY1, CRYBA4, CSGALNACT2, CSMD2, CSN2, CSTL1, CTNNA2, CTNNAL1, CTR9, CTSE, CUZD1, CXXC5, CYB5A, CYB5R1, CYBB, CYP20A1, DACT3, DCAF10, DCAF4, DCP1B, DDX39B, DEFB113, DEFB114, DEGS1, DENND10, DET1, DHFR, DHH, DHX58, DIO2, DIP2B, DIRAS1, DIRAS3, DISP2, DMAC1, DMAP1, DMRT2, DMRTA1, DNA2, DNAAF5, DNAH6, DNAJB6, DONSON, DPH5, DPH6, DSEL, DST, DUSP10, DUSP4, DUSP7, DYDC2, DYNC1LI1, EARS2, EBLN2, ECI2, EDF1, EDIL3, EDNRB, EEF1D, EEF1G, EIF2AK2, EIF2D, EIF3D, EIF3L, EIF4A2, EIF4B, ELAPOR2, ELF3, ELN, EN2, ENAH, ENDOG, ENPP7, ENTPD5, ENTPD7, EPCIP, EPHX2, EQTN, ERAS, ERC2, ERICH3, ERLEC1, ERP44, ERVMER34-1, ETFB, ETV3, ETV4, ETV7, EXD2, EXOC7, EXPH5, EXTL1, EYA1, FAH, FAM107B, FAM117A, FAM149B1, FAM162A, FAM177A1, FAM185A, FAM24B, FAM47B, FANCA, FAP, FARP1, FARP2, FARSA, FBL, FBN1, FBXO11, FBXO46, FDFT1, FERMT2, FFAR1, FGD6, FGF22, FIBCD1, FILIP1, FILIP1L, FITM2, FKBP11, FLACC1, FLRT2, FMO2, FN1, FNDC3B, FNIP2, FOLR1, FOLR2, FOLR3, FOS, FOSB, FOXD2, FOXD3, FOXJ1, FOXP1, FREM3, FRMD3, FSTL1, FTL, FUT4, G0S2, GABRB2, GABRR2, GALNT16, GALNT2, GALP, GARIN1A, GARIN3, GARIN5B, GATM, GBP7, GCNT1, GEMIN5, GIMAP1-GIMAP5, GIMAP2, GIMAP6, GIN1, GINM1, GLE1, GLIPR2, GLUL, GMPR2, GNPNAT1, GON7, GPAT2, GPATCH1, GPC1, GPHB5, GPR12, GPR152, GPR62, GPRASP2, GPRIN2, GRM2, GRM7, GTF3C5, H1-5, H2AC1, H2AC13, H2AC15, H2AC20, H2AC21, H2BC1, H3C15, H4C1, H4C12, H4C15, HAMP, HAUS3, HDGFL1, HDGFL2, HDIP1, HEPH, HEPN1, HERC4, HFE, HHIPL2, HIBADH, HIF1A, HIVEP2, HLA-B, HLA-DRB1, HLA-E, HMCN2, HMGA2, HMGCLL1, HMSD, HNRNPLL, HOOK2, HOOK3, HOXC10, HOXD12, HTN3, HTR1D, HTR2A, HTRA1, HTRA3, HUNK, HYAL2, HYLS1, IFI27L2, IFITM10, IGDCC4, IGF1, IGSF6, IGSF9B, IKBIP, IL22, ILKAP, INCENP, INKA2, INO80E, INSYN1, INTS4, IQCH, IQCJ, IRAK1BP1, IRF6, ISCA2, ISG15, ISL1, ITGA1, ITGA11, ITIH4, ITM2A, ITPRIPL2, JAG2, KALRN, KAT5, KATNAL2, KAZN, KCNJ1, KCNMB3, KCNQ2, KCNQ3, KCTD2, KCTD6, KCTD8, KDSR, KIF11, KIF1C, KIF24, KLHDC10, KLHDC7B, KLHL26, KLK11, KPNA1, KRT12, KRT81, KRTAP10-11, KRTAP10-2, KRTAP10-7, KRTAP2-1, KRTAP4-11, KRTAP5-4, LAMC2, LCE3C, LCE5A, LCLAT1, LDLRAD3, LETMD1, LIMS1, LIPC, LOX, LOXL1, LRP12, LRRC14B, LRRC15, LRRC31, LRRC39, LRRFIP1, LRRN1, LSM7, LSP1, LTBP1, MAD2L1BP, MADCAM1, MAFF, MAGEE2, MAGEL2, MANBA, MANF, MAOA, MAP3K19, MAP3K9, MAP4K5, MAP7D3, MARCHF3, MARK1, MAST2, MDP1, MEA1, MEF2A, MFAP2, MFNG, MGAT4D, MGST2, MIA3, MICAL2, MINDY2, MIS18BP1, MMAB, MMD2, MMP15, MOG, MPEG1, MRGPRE, MRPL27, MRPL51, MRPS14, MRPS18B, MRPS18C, MRPS2, MSI1, MSL1, MSRA, MSRB3, MT1B, MTHFD1, MTRR, MUC12, MUC4, MUS81, MXRA5, MXRA7, MYADM, MYF5, MYO19, MYO1D, MYO5B, MYOZ2, MYRIP, NAA40, NACA, NAP1L2, NARS2, NASP, NAV3, NAXD, NCBP1, NCF2, NCMAP, NCOA4, NCOA7, NCS1, NDFIP1, NDUFA7, NECAP1, NECAP2, NEU4, NEURL1B, NEURL3, NFE2L2, NHLH1, NIBAN1, NICOL1, NIN, NKAIN3, NKPD1, NLE1, NMNAT3, NOB1, NOP53, NOSTRIN, NPEPPS, NPTN, NPVF, NPY5R, NQO1, NREP, NRF1, NRG4, NT5C, NT5DC1, NTNG1, NUDT1, NUDT17, NUDT2, NUDT3, NUP62CL, OPA3, OPALIN, OPCML, OPHN1, OPN4, OR10G7, OR10R2, OR10Z1, OR1D4, OR2A2, OR2A42, OR2D2, OR2G3, OR2M4, OR2T2, OR2Y1, OR4K2, OR4N5, OR8B3, OR8K1, OR9K2, ORMDL1, OSER1, OTUD7A, OXCT1, OXCT2, P3H1, P4HA2, PA2G4, PAFAH1B1, PALLD, PALMD, PAM, PAPOLB, PAQR4, PARPBP, PATE2, PAXBP1, PBX4, PCSK5, PDE5A, PDIA3, PDIA5, PDLIM3, PEPD, PEX19, PFN3, PGR, PHC3, PHKA1, PHKG2, PIH1D2, PKD2, PLEKHB2, PLOD2, PLP1, PLPBP, PLPP3, PLPPR4, PLXDC2, PMEPA1, PNMA6A, PNPLA4, POGLUT2, POLD2, POLR2L, POLR3C, POTEG, PPIE, PPM1B, PPM1D, PPP1R14C, PPP1R15B, PPP1R3G, PPP3CA, PPP3CC, PRDM14, PRELID2, PRKAR2B, PRKN, PRKRA, PRMT5, PROSER2, PRPF6, PRRG1, PRRX2, PRSS48, PRUNE2, PSMA5, PSME1, PTK7, PTP4A3, PTPN12, PTPRZ1, PURB, PXDN, PXYLP1, PYCR2, QTMAN, RAB23, RAB31, RAB33A, RAB44, RAB5A, RABGEF1, RABL3, RACK1, RAD51B, RADX, RAMAC, RAMP3, RAPGEF3, RASGRP2, RASSF10, RBFOX3, RBM14, RBM19, RC3H1, RECK, RERE, RFC2, RFESD, RFXANK, RHD, RHOB, RHOU, RIMBP3C, RLN1, RLN2, RNASE1, RNF149, RNF20, RNFT1, RPL11, RPL13, RPL15, RPL19, RPL21, RPL23, RPL23A, RPL29, RPL3, RPL31, RPL32, RPL4, RPL8, RPP25, RPP25L, RPP38, RPS12, RPS14, RPS19BP1, RPS25, RPS5, RPS6, RRN3, RRP12, RSL1D1, RTF2, RTN4, RUNX1, RXRG, S1PR1, SACS, SAMTOR, SARDH, SAXO6, SBF1, SBF2, SC5D, SCARA5, SCARB2, SCARF2, SCART1, SCFD2, SCG2, SCLT1, SCN1A, SCN5A, SCRG1, SCRT2, SDC2, SDK2, SDS, SEC11C, SEC24D, SELENOP, SELPLG, SEMA3C, SENP1, SERHL2, SERINC4, SERPINH1, SETD2, SFXN4, SGCA, SGCZ, SGMS1, SGTB, SHH, SHISA3, SIPA1L1, SIX2, SKIL, SKP2, SLC12A3, SLC17A1, SLC22A3, SLC25A13, SLC25A14, SLC25A15, SLC25A16, SLC25A20, SLC25A25, SLC25A52, SLC28A1, SLC35D1, SLC37A2, SLC40A1, SLCO1C1, SLMAP, SLN, SMAD1, SMIM23, SMIM5, SMOC2, SMPD2, SMUG1, SNAPIN, SNCG, SNRPA1, SNX1, SNX11, SOCS6, SORCS3, SORT1, SOS2, SOX11, SOX2, SPARC, SPATA3, SPATA6, SPATS2, SPECC1, SPEG, SPIC, SPON2, SPRY1, SPSB1, SRRM5, SRSF1, SSC5D, SSTR1, ST3GAL1, ST6GALNAC3, ST8SIA5, STAC, STAM, STARD10, STEAP3, STK24, STK35, STK39, STX2, SULF1, SUMO3, SV2C, SYNDIG1, SYNE3, SYNM, SYT11, TAGLN, TAGLN3, TBC1D3, TCAF1, TCEAL5, TCF7, TCHHL1, TCN2, TET2, TET3, TEX19, TFAP4, TGFBR1, TGIF2LY, THAP2, THAP7, THBD, THBS3, THRB, THY1, THYN1, TIGD5, TKT, TLN2, TLR3, TMC6, TMED1, TMEM116, TMEM132E, TMEM165, TMEM167A, TMEM18, TMEM223, TMEM240, TMEM26, TMEM263, TMEM268, TMEM33, TMEM37, TMEM53, TMEM59L, TMEM61, TMEM72, TMOD3, TMTC2, TMTC4, TNC, TNFAIP2, TNFRSF25, TOGARAM2, TP53BP2, TPM4, TRAF5, TRAPPC2L, TRIM2, TRIM21, TRIM4, TRIM49D2, TRIM59, TRIM72, TRPC3, TSEN2, TSNARE1, TSPAN31, TSPAN8, TTC23, TTC39B, TTC4, TTLL11, TUBA4A, TUBB4A, TUT1, TWIST1, TWSG1, TXNRD1, TYSND1, UBA52, UBE2A, UBE2D2, UBE2QL1, UCK2, UCP2, UGT2A2, UQCC1, USF1, USP17L10, USP17L2, USP17L29, UTP20, UVSSA, VAMP5, VASN, VIPAS39, VIT, VNN1, VPS11, WASHC2C, WDR74, WHR1, WNT2, WT1, WWC3, WWP1, XPO7, XYLT1, YY1, YY1AP1, ZFAND2B, ZFYVE19, ZMAT5, ZMYM5, ZMYND8, ZNF185, ZNF2, ZNF202, ZNF234, ZNF256, ZNF268, ZNF275, ZNF284, ZNF296, ZNF343, ZNF365, ZNF391, ZNF404, ZNF468, ZNF473, ZNF546, ZNF576, ZNF581, ZNF619, ZNF708, ZNF774, ZNF782, ZNF823, ZNF827, ZNF853, ZNF891, ZSCAN31, ZSWIM1, ZSWIM9
Column: cir-144-1629-s002.xlsx-DEGs_Healthy-Unnamed_1

Paper: PMC8589083
